Paper: PMC11324481
Gene lists read by software from the paper's tables and supplementary files (Rummagene). Names were converted to human gene symbols, whatever the organism studied; row order is not kept.

Column: DataSheet_1.csv--Unnamed_0
Genes (32): GPT2, AGXT, GLS, GOT1, DDO, GLUD1, GFPT1, ALDH4A1, ASS1, ADSL, GLUD2, ASPA, GFPT2, CPS1, NIT2, AGXT2, GAD1, ACY3, GOT2, PPAT, ADSS1, ALDH5A1, GPT, CAD, IL4I1, GLUL, ABAT, ASNS, ADSS2, GAD2, GLS2, ASL

Column: DataSheet_2.csv--Unnamed_0
Genes (42): ALDH9A1, ACSL6, CPT2, CPT1A, ADH6, ALDH3A2, ACSL4, ACAA2, ACAA1, ADH4, ACADL, CYP4A22, ECI2, ALDH2, ADH5, ALDH1B1, HADHA, ACAT2, HADHB, GCDH, ACOX1, ACOX3, ECHS1, EHHADH, CPT1B, ACADS, CYP4A11, ADH1A, ACSL5, ACAT1, ADH1B, ACADVL, ACADM, ALDH7A1, ACADSB, ECI1, CPT1C, ADH7, ACSL3, HADH, ACSL1, ADH1C

Column: DataSheet_3.csv--Unnamed_0
Genes (60): DLD, ALDH1B1, PGK1, ACSS1, LDHA, PGM1, FBP2, GAPDH, LDHAL6A, HK2, ALDH7A1, LDHAL6B, PFKM, PCK1, ALDH3A1, G6PC2, PGM2, ADH1A, PFKP, DLAT, PKLR, TPI1, PKM, ADH4, FBP1, ENO2, PCK2, ALDH2, GCK, ADH6, GALM, PGK2, ENO1, GPI, HK1, PFKL, PDHB, ACSS2, ALDH9A1, LDHB, BPGM, PDHA1, ENO3, PGAM4, ALDH3B2, ALDH1A3, LDHC, HK3, PGAM1, ALDOC, ALDH3A2, ADH1B, PDHA2, ADH5, ALDOB, AKR1A1, ALDOA, ADH7, ADH1C, ALDH3B1

Column: DataSheet_4.csv--Unnamed_0
Genes (28): BTG2, PTHLH, RAD51AP1, HROB, AUNIP, HMGB2, OTUB1, UCK2, NEIL3, UBE2T, PARPBP, MCM2, BLM, PFKP, TICRR, MCM4, GMPR, SMARCD3, HK2, ABCC2, CDCA5, POLE2, EXO1, CYP4B1, PSMD14, NME1, RAD51, CANT1
